Paper: PMC10976091
Source: Rummagene, which extracts columns of genes from supplementary tables. Genes are given as human symbols even where the study used another organism, and not in the table's order.

Column: viruses-16-00408.nxml-Table_1-Gene_Name
Genes (44): ACAA2, ACADM, ACADSB, ACAT1, ACSL1, ACSS3, AGXT2, ALDH2, ALDH4A1, ATP5F1A, ATP5F1B, CLTC, CPS1, DMGDH, EHHADH, ETFB, FLNA, FLNB, GATM, GLUD1, GLYAT, HADHA, HSD17B8, HSDL2, HSPA9, HSPD1, IDH2, IVD, MDH2, NADK2, OTC, PC, PCCA, PCCB, PCK1, PDIA4, PRDX1, RPL26L1, SARDH, SERPINB1, SPTAN1, SUCLG2, TST, VCL

Column: viruses-16-00408.nxml-Table_2-Gene_Name
Genes (28): ACY1, AKR1D1, AOX1, ASS1, BHMT, COPB1, DPP3, DPYD, DPYS, EEF1A1, EPHX2, FABP4, FASN, GLUL, GSR, GSS, GSTM3, HPD, KYNU, LAP3, PREP, PSAT1, RDH8, RGN, UGDH, UPB1, VCP, YARS1
